Gene lists read by software from the paper's tables and supplementary files (Rummagene). Names were converted to human gene symbols, whatever the organism studied; row order is not kept.

Genes (11): ACOT7 AHDC1 FAM169A JAG2 LIF MYL9 NDRG3 NOD2 PYGO2 TEF ZFPM1
Column: 42003_2023_Article_5698.nxml--UCSC_RefGene_Name
Caption: Our meta-analysis included all **2**  Top 25 significant CpGs associated with ascending birth order from meta-analysisACOT7LOC650226PLEKHB1;PLEKHB1FAM169ALIFJAG2TEFPYGO2ZFPM1MYL9KIAA0892;SF4NDRG3NOD2AHDC1

Genes (107): ADAMTS2 ADAMTS7 ADORA2A AHDC1 BCL9L BICDL2 CAP2 CBS CCDC88C CD38 CEL CETP CHD4 CHRNA4 CIMIP6 CNNM4 CNOT11 COL4A2 CPLX1 CSF2RB CYP4F22 DERA DNAAF3 DNAJC15 DOCK1 DOCK5 EAF1 EFNA2 ELANE EVL FA2H FAM169A FLOT1 GJD2 GPR176 HLCS HOXD10 IFITM5 ITPKB KDM4B KNDC1 KPTN LIF LOXL1 LPCAT2 LPCAT3 LTBP1 LTC4S LTF LYPD5 MAML3 METRNL MIER2 MLEC MOGAT1 NGFR NHLRC4 NKAIN1 NKG7 NOD2 NR0B2 NSMCE1 NTNG2 P2RX1 PABPC4L PCYT2 PDXK PHOX2A PLXDC1 PRG2 PRKAB1 PYGO2 RGCC RGS16 RGS22 S1PR4 SAMD4B SFSWAP SHANK1 SLC19A1 SLC25A42 SLC7A11 SLC9A2 SMIM24 SPG7 STK11IP SYTL1 TEAD3 TECR TEF TES TMEM145 TMEM250 TOB2 TRIM9 TTC7A UCN UNC13A VPS37B YEATS2 ZC3H12D ZFPM1 ZNF335 ZNF727 ZNF77 ZNF836 ZNF862
Column: 42003_2023_5698_MOESM4_ESM.xlsx-Supplementary_Data_1-Unnamed_19
Caption: Our meta-analysis included all 23 datasets from **1**  Supplementary Data 1-10

Genes (205): ACSBG1 ADAP1 AMZ1 ANKRD11 APOL6 AQP2 ARAP3 ARG1 ARHGAP10 ARHGAP22 ARID3A ASB2 ASPSCR1 B3GNT8 BAG2 BIN3 BNIP3L C6orf132 CAMP CATSPER4 CBARP CCDC127 CCDC183 CCDC57 CCDC88C CCDC93 CD38 CEL CERS6 CHIT1 CHN2 CLC CLDN1 CMIP COX6B2 CPLANE1 CREG1 CROCC CTSZ DAP DAPK2 DDIT4 DERA DICER1 DNAAF3 DNAH17 DNAH2 DOCK1 DRGX E2F7 ECT2L EEFSEC EFCAB14 EFNA2 EHD1 ELANE ELL2 EPS15L1 EPX EVL EXD3 EXOC3L2 FAM53B FBXO10 FBXO48 FBXW4 FOXK2 FTL GABARAPL2 GALNS GAS7 GATM GDF7 GLI2 GNG12 GPI GPR176 GSDMD H1-4 HDAC4 HERC1 HEXA HLCS HNRNPUL1 HOOK1 HTT IDO1 INPP5A IRGC ITIH1 KCNN4 KCNQ1 KDM3B KDM4B KIF3B KISS1R KLF1 KLHL21 KPTN KSR1 LGI2 LIF LPCAT2 LPCAT3 LPIN1 LRRC43 LTBP1 MAN2A2 MED12L MED27 METRNL MFHAS1 MICAL2 MIDN MOGAT1 MRM1 MTMR7 MUL1 MYBPC3 MYEOV NDST1 NDUFS6 NELFB NFE2L3 NGFR NHLRC4 NOLC1 NR0B2 NR4A2 OR1E1 PACC1 PARP10 PATJ PBX2 PDXK PGAP6 PHGR1 PIK3R1 PNRC1 POFUT4 PRG2 PROZ PRPF38B PTGDR2 PYGO2 RAB11FIP4 RASSF3 RBFOX3 RBL2 RBM33 REEP4 RGS16 RNF111 RPS6KA2 SAMD11 SDHA SIK2 SKI SLC19A1 SLC2A8 SLC35D1 SLC45A4 SLC8B1 SORCS2 SPRYD3 SPRYD4 STX3 SYTL3 TADA2B TEAD1 TFF1 TFR2 TLDC2 TMCC2 TMEM181 TMOD3 TNIP1 TNXB TRERF1 TRIM44 TTC7A TTF1 TTLL6 UBA7 USP34 VILL VPS37B VWF WDFY1 YWHAQ ZBTB12 ZBTB32 ZBTB42 ZBTB48 ZDHHC18 ZFPM1 ZFPM2 ZNF19 ZNF432 ZNF48 ZNF578 ZNF727 ZNF75A ZNF77 ZNF862
Column: 42003_2023_5698_MOESM4_ESM.xlsx-Supplementary_Data_3-Unnamed_13
Caption: Our meta-analysis included all 23 datasets from **1**  Supplementary Data 1-10

Genes (189): ACAT2 ACOT7 ACP5 ADAMTS2 ADAMTS7 ADGRL1 ADORA2A AFAP1 AGO2 AHDC1 APOL2 ARRB1 BCL9L BICDL2 BSDC1 CALB1 CAMKK1 CAP2 CBFA2T2 CBS CCDC88C CD38 CD46 CD79B CD82 CEL CETP CHD4 CHRNA4 CHST9 CIMIP6 CNNM4 CNOT11 COL4A2 CPLX1 CSF2RB CTBP1 CYP4F22 DERA DMKN DNAAF3 DNAJC15 DOCK1 DOCK5 DSC1 EAF1 ECE2 EFNA2 ELANE ENTPD6 ERCC2 EVL FA2H FAM169A FAM89B FBLN1 FGF8 FLOT1 GART GJD2 GPR176 HLCS HOXD10 HSF4 IFITM5 IFT22 ITPKB JAG2 KARS1 KAT6A KCNH2 KCNQ1 KDM4B KLC2 KNDC1 KPTN LIF LOXL1 LPCAT2 LPCAT3 LTBP1 LTC4S LTF LYPD5 MAML3 MAP4K1 MAPK8IP3 MAU2 MCF2L METRNL MIER2 MLEC MOGAT1 MYL9 NDOR1 NDRG3 NGFR NHLRC4 NKAIN1 NKG7 NOD2 NR0B2 NR4A3 NSMCE1 NTNG2 P2RX1 PABPC4L PANX2 PCYT2 PDXK PEX10 PHF19 PHF21B PHOX2A PLEKHB1 PLOD3 PLXDC1 PLXNB1 PNPLA1 PODNL1 PPM1A PRG2 PRKAB1 PRKCZ PRKN PRPF31 PRR5 PTPN6 PTPRT PYGO2 RD3 RGCC RGS12 RGS16 RGS22 S1PR4 SAE1 SAMD4B SCRIB SCYL1 SERPINF2 SFSWAP SHANK1 SLC10A7 SLC19A1 SLC25A25 SLC25A42 SLC7A11 SLC9A2 SMIM24 SORBS2 SPG7 SPINT2 SSH1 STIM2 STK11IP STX1A SYTL1 TACC2 TEAD3 TECR TEF TENT4B TES TM6SF1 TMEM145 TMEM250 TMUB2 TNFRSF19 TOB2 TRIM9 TRMT1 TTC39A TTC7A UCN UHRF1 UNC13A VDR VPS37B WARS1 YEATS2 ZC3H12D ZFPM1 ZNF274 ZNF335 ZNF727 ZNF77 ZNF836 ZNF862
Column: 42003_2023_5698_MOESM4_ESM.xlsx-Supplementary_Data_6-Unnamed_6
Caption: Our meta-analysis included all 23 datasets from **1**  Supplementary Data 1-10

Genes (33): ANKH CD38 CLSTN1 DDX39A DSC1 EPSTI1 HK2 HLCS IL4R LPCAT2 LRRC2 MAML1 MAP4 MEI1 NSA2 RAB44 RGS12 RPA1 SMYD4 TAB2 TES TFPT TM6SF1 TOB2 WARS1 WDR81 ZNF135 ZNF154 ZNF418 ZNF671 ZNF727 ZNF793 ZNF814
Column: 42003_2023_5698_MOESM4_ESM.xlsx-Supplementary_Data_6-Unnamed_13
Caption: Our meta-analysis included all 23 datasets from **1**  Supplementary Data 1-10

Genes (918): ABAT ABCC5 ABCG1 ABHD8 ABR ACAT2 ACKR3 ACOT7 ACOX1 ACP5 ACTL8 ADAM20 ADAMTS2 ADAMTS7 ADAMTS8 ADAMTS9 ADGB ADGRB1 ADGRD1 ADGRD2 ADGRG1 ADORA2A AGAP1 AGO2 AGRN AGXT AHDC1 AHNAK AKTIP ALG10 ALG12 ALKAL1 ALX1 AMN1 AMZ1 ANGPTL4 ANK1 ANKH ANKRD11 ANKRD9 ANP32A AP2M1 AP2S1 AP5B1 APBB1 APBB1IP APLP2 APOL2 APOL6 AQP1 ARF5 ARFRP1 ARHGAP22 ARHGAP23 ARHGAP39 ARHGEF16 ARID1B ARL5C ARMC5 ARRB1 ASCL1 ASPDH ATF7IP ATP11A ATP4B ATP8B3 AUH AZIN1 B4GALNT4 BACH2 BAHCC1 BAIAP2 BCL11B BCL9L BDH1 BHLHA9 BICD2 BICDL2 BLCAP BRINP3 BST2 BTBD19 C11orf21 C11orf24 C15orf62 C19orf81 C1QL3 C1QTNF8 C1S C1orf21 C2 C3orf18 C6orf47 CACNA1B CACNA1C CACNG8 CALB1 CALCOCO1 CALCR CAMK2N2 CAP2 CARD10 CARD11 CARHSP1 CASZ1 CBFA2T3 CBLC CBS CBX8 CCDC127 CCDC183 CCDC81 CCDC86 CCDC88A CCDC88C CCM2L CCNB1IP1 CCND2 CCNE1 CCNP CCT6A CCZ1B CD14 CD248 CD300LB CD36 CD38 CD40 CD46 CD79B CDC25B CDH1 CDK2AP1 CELSR3 CEP170B CFAP45 CFAP46 CFAP65 CFD CHCHD6 CHD4 CHD5 CHKA CHLSN CILP CITED4 CLCN7 CLDND2 CLIC3 CLIP2 CLSTN3 CLXN CMTM5 CNFN CNNM4 CNOT11 CNPY1 CNTN6 COBL COG8 COL11A2 COL9A1 COPS9 COX7A2 CPLX1 CPSF4L CR2 CRACDL CRIP1 CSF3R CSMD1 CSNK1D CSPG4 CST7 CTBP1 CTDNEP1 CTDP1 CTIF CTNNA2 CTSZ CUX2 CX3CR1 CXCR4 CXCR5 CXXC5 CYB561 CYFIP2 CYP2J2 CYP4F22 CYRIB D2HGDH DACT2 DAO DAPK2 DCTN1 DDX18 DDX39B DDX51 DEDD2 DEFB116 DEFB125 DEFB128 DFFB DGKZ DGLUCY DHX15 DIABLO DIAPH1 DISP2 DISP3 DKK3 DLGAP2 DLGAP4 DLX1 DNAAF3 DNAAF5 DNAJB13 DNASE1 DNM2 DNMT3A DNMT3B DOCK1 DPM2 DSC1 DTNB DTX4 DUSP10 DYNLT5 E2F5 EAF1 EDIL3 EFNA1 EFNA2 EFS EGR3 EHMT2 EIF3D EIF4B ELANE EML2 ENTREP2 EOMES EPHB3 EPS8 EPX ERI3 ESRP2 EVL EVPLL EVX1 EXOC1L EXOSC2 F13A1 F2RL1 FA2H FAM124B FAM13A FAM169A FAM171B FAM181A FAM219A FAM237A FAM78B FAM89B FBLN1 FBXL16 FBXL20 FBXO17 FBXO21 FBXO25 FGF19 FGF8 FGFBP2 FGFR1 FGFR3 FGFRL1 FIGN FKRP FLOT1 FLYWCH1 FNIP2 FOSL1 FOXN3 FOXO3 FRG1 FXYD4 FZD1 FZD9 GABARAPL2 GABRA5 GABRB1 GABRB3 GABRD GALNS GALNT13 GALNT9 GALR2 GAS7 GATA2 GATA3 GATM GIMAP8 GLT1D1 GLTP GLUD1 GNAL GNAS GNPNAT1 GPR149 GPR160 GPR176 GPSM1 GPX4 GRB7 GRIN1 GSG1L GUCA1A H2AJ HCFC2 HIF3A HIPK2 HIVEP3 HLCS HLX HMGA2 HOXA7 HOXC10 HPCAL1 HPD HSCB HSF5 HTR1F HYAL2 ICAM3 ID2 IER5L IFFO2 IFITM5 IFT22 IGF1 IGF2BP2 IGF2BP3 IGSF9B IHO1 IL1R1 IL2RA IL7 ILKAP INSRR IRF2BPL IRGC IRS1 IRS2 IRX1 ITGA5 ITGA9 ITIH1 ITM2C ITPKA JAG2 JAKMIP3 JARID2 JHY KAT5 KAT6B KCNAB2 KCNAB3 KCNF1 KCNH2 KCNH7 KCNJ3 KCNQ1 KDM4B KIAA0513 KIF26A KISS1R KLF1 KLHL29 KLHL31 KNDC1 KPNA5 KRTAP5-11 KSR1 LAG3 LAMB2 LAMC1 LARGE1 LARP4B LCK LDLRAD4 LFNG LGALS2 LGMN LHFPL2 LHX3 LIF LIN54 LINGO3 LMNB2 LOXL1 LOXL3 LPCAT1 LPCAT2 LPIN3 LRFN1 LRRC2 LRRC32 LRRFIP1 LSP1 LTBP1 LTC4S LTF LYPD5 MAB21L3 MACF1 MAD1L1 MAFG MAGI1 MAN1C1 MAN2C1 MANEAL MAP3K12 MAP4K1 MARCKS MARCO MARK2 MAU2 MBOAT1 MCF2L MCPH1 MED16 MEGF10 MEGF6 MEOX2 MESP1 METRNL MEX3A MGAT3 MGAT4B MGAT5B MGLL MGMT MICALL2 MIDN MIER1 MIER2 MITF MLEC MLLT6 MLN MMP17 MPG MROH5 MRPL38 MRPS5 MRTFB MSI2 MSL1 MT3 MTIF2 MTMR11 MTNR1B MUC22 MYCL MYH10 MYH14 MYL11 MYO18A MYO1C MYT1L MZT2A MZT2B N4BP1 NADK NBL1 NBPF14 NBPF8 NCCRP1 NCOR2 NDFIP2 NDRG3 NDUFA10 NFE2L3 NFIA NGDN NGFR NHSL3 NKAIN1 NKG7 NKX2-5 NKX2-8 NKX6-2 NOD2 NOL4L NOLC1 NOTCH1 NOTCH4 NPAS3 NPBWR2 NPHP3 NPM2 NPTX2 NR0B2 NR4A2 NR4A3 NRXN2 NSMCE1 NTNG2 NUDT14 NUDT7 NUP214 NUP50 NUP98 NUTF2 NXN NXPH4 OGFOD3 ONECUT1 OPCML OPRL1 OR10P1 OR1E2 OR4A47 OR4K2 P2RX1 P2RX3 P3H3 P4HTM PANX2 PAPOLB PAX2 PAX7 PAXBP1 PBX1 PBX2 PBX4 PCBD2 PCCB PCDHA10 PCDHA5 PCDHB10 PCDHB13 PCDHB15 PCDHB2 PCDHB4 PCDHB8 PCDHGA1 PCDHGB1 PCNX2 PCYT1A PDAP1 PDCD1 PDE6B PDX1 PDXK PDZRN3 PER1 PEX10 PFN3 PGAP6 PHGR1 PHOX2A PHYHD1 PIK3AP1 PITPNC1 PITRM1 PKD2L2 PLA2G3 PLAAT3 PLAGL1 PLCE1 PLCH2 PLD4 PLEKHA6 PLEKHB1 PLEKHH1 PLEKHN1 PLIN2 PLLP PLOD3 PLPP3 PLPPR2 PLXNA1 PLXNB1 PLXNB2 PNLIPRP1 PNPLA7 PODNL1 POLI PON1 POTEA POU5F1 PPFIA1 PPIC PPM1A PPP2R2C PPP4R2 PRDM11 PRDM16 PRDX5 PRICKLE4 PRKCG PRKCZ PRMT2IP PROB1 PRPH PRR23C PRR35 PRR36 PRR5 PRRT1 PRSS16 PRTN3 PRXL2B PSD4 PSEN2 PSMB3 PSPH PSTPIP1 PTGR3 PTPN6 PTPRE PTPRN2 PTPRT PTS PXN PYGO2 QARS1 QDPR QKI QTGAL QTMAN RAB11FIP4 RAB2B RAB34 RAB44 RAD52 RAI1 RAP1GAP2 RAP2A RASGRP4 RBFOX1 RBFOX3 RBM17 RBM20 RBM33 RBSN RD3 RGS3 RGS9BP RHEB RIMBP3C RIOK1 RIPOR2 RNASEH1 RNF112 RNF39 RPF1 RPL3 RPS11 RPS6KA2 RRAS2 RSBN1 RSPO1 RTKN S1PR4 SACK1A SACK1F SALL1 SALL3 SALL4 SAMD9 SBNO2 SCAND3 SCARF2 SCNN1A SCRIB SCRT1 SCYL1 SECTM1 SEMA4C SEMA5A SEPTIN11 SERP2 SERPINF1 SERPINF2 SERTAD2 SFSWAP SH3GL2 SH3TC1 SHANK1 SHB SHH SIGLEC15 SIGLEC6 SIGLEC8 SIK3 SIM1 SIRT7 SKOR2 SLC12A4 SLC12A7 SLC16A3 SLC19A1 SLC25A22 SLC25A25 SLC25A42 SLC27A1 SLC35E2B SLC39A4 SLC43A1 SLC45A1 SLC6A1 SLC75A1 SLC7A10 SLC7A11 SLC7A6 SLCO3A1 SLN SMIM24 SMOC1 SMPDL3A SNX4 SON SORBS2 SORCS1 SORCS2 SOX10 SOX17 SOX8 SP3 SP6 SPATA31G1 SPG7 SPINT2 SPMAP1 SPMIP6 SPSB1 SPTBN5 SPTLC1 SPTLC2 SRXN1 SSH3 SSTR4 ST14 ST6GALNAC5 STK11IP STK32A STX1A STYXL1 SVOP SYCE1 SYNC SYNDIG1 SYTL1 SYTL2 TACC2 TAF7 TAOK3 TBC1D10C TBX1 TBX15 TBX3 TCERG1L TCTN3 TDRD9 TEAD3 TECR TEF TENT4B TERF2 TET1 TFAP2A TFAP2C TFAP2E TFF1 TFPT TGFB3 TIGD1 TIPE1 TIRAP TLDC2 TLE3 TLX1 TM6SF1 TMBIM1 TMC3 TMC8 TMED3 TMEM114 TMEM132B TMEM145 TMEM174 TMEM184B TMEM200C TMEM232 TMEM268 TMEM33 TMEM74B TMEM9 TMUB2 TNFAIP2 TNFRSF9 TNIP1 TNPO2 TNR TNS1 TNS2 TNXB TOB2 TOP1MT TOX TP63 TPCN1 TPM2 TPM4 TPTE2 TRABD2B TRAF1 TRAPPC5 TRAPPC9 TRIM27 TRIM31 TRMT1 TRPM2 TSNAXIP1 TTBK1 TTC14 TTC34 TTC7A TTYH3 TUBG2 TULP1 TVP23A TWIST2 TYROBP UACA UBE2I UBR7 UBXN11 UBXN2A UCN UGGT2 UHRF1 ULK2 UNC13A UNC45A UNC5D UNCX UPP1 UQCC4 USF3 USHBP1 USP36 USP43 USP6 VAMP4 VCAM1 VIPR1 VPS37B VWF WARS1 WBP2NL WDFY4 WDR81 WNK4 WNT10A WNT3A WNT5A WNT7B XXYLT1 YBX2 YEATS2 YPEL1 ZAP70 ZBTB38 ZC3H12D ZFAND2A ZFHX3 ZFP36L2 ZFPM1 ZFPM2 ZIC5 ZMAT3 ZNF132 ZNF143 ZNF17 ZNF19 ZNF251 ZNF26 ZNF267 ZNF274 ZNF319 ZNF335 ZNF343 ZNF354A ZNF385A ZNF391 ZNF48 ZNF503 ZNF536 ZNF555 ZNF569 ZNF573 ZNF581 ZNF587B ZNF595 ZNF662 ZNF696 ZNF710 ZNF727 ZNF735 ZNF75A ZNF77 ZNF836 ZNF85 ZNF862 ZSCAN5A
Column: 42003_2023_5698_MOESM4_ESM.xlsx-Supplementary_Data_8-Unnamed_9
Caption: Our meta-analysis included all 23 datasets from **1**  Supplementary Data 1-10

Genes (105): ACSBG1 ADORA2A AHDC1 ALOX15 ARHGAP22 CAP2 CBS CCDC183 CCDC57 CCDC88C CD38 CDIP1 CEL CETP CHD4 CHIT1 CHRNA4 CILP CLDN7 CNNM4 CNOT11 CPLX1 CSF2RB CSPG4 CUBN DERA DOCK1 DPYSL4 EFNA2 ELANE EXOC3L2 FA2H FAM169A GALNT13 GAS7 GATM GNA12 HOXD10 IFITM5 KDM4B KNDC1 KPTN LIF LOXL1 LPCAT2 LTF MAML3 MCF2L2 METRN METRNL MIER2 MLEC MOGAT1 NGFR NHLRC4 NKAIN1 NKG7 NOD2 NR0B2 NR1D1 NSMCE1 OR4K2 OSTN PCYT1A PCYT2 PDXK POLI PRG2 PRKAB1 PYGO2 RGS16 RGS22 RRM1 S1PR4 SEMA5A SFSWAP SLC19A1 SLC7A11 SLC9A2 SPG7 STK11IP SYTL3 TEF TES TLX1 TMEM250 TOB2 TRIM9 TTC7A UCN UNC13A USP37 VPS37B WDFY4 WNT3A YEATS2 YJEFN3 ZC3H12D ZDHHC1 ZFPM1 ZNF335 ZNF354A ZNF727 ZNF836 ZNF862
Column: 42003_2023_5698_MOESM4_ESM.xlsx-Supplementary_Data_10-Unnamed_12
Caption: Our meta-analysis included all 23 datasets from **1**  Supplementary Data 1-10

Paper: PMC10776586
